Paper: PMC10777446
Source: Rummagene, which extracts columns of genes from supplementary tables. Genes are given as human symbols even where the study used another organism, and not in the table's order.

Column: Supplementary_Data2.xlsx-Sheet1-Supplementary_Table_SII_911_targets_of_osteosarcoma
Caption: SI, and 911 disease targets were obtained from the OMIM, TTD and Genecards databases (**Table SII**)  Supporting Data
Genes (698): BAX, RECQL4, STAT1, RAF1, ACP5, MNAT1, WRN, CREB3L1, RPS11, DDB2, MSH2, LTA, RPS3, PAX3, CD28, POSTN, SUFU, BMP7, FGF2, ERBB4, CASP9, HSPA5, ATP8A1, SPP1, TNFRSF11B, RBL2, CYC1, TGFA, CTNNB1, ATF4, RPS17, THBS1, TP63, KDM4C, MMP3, CCNA2, EPOR, RPS10-NUDT3, FBXW7, RBPJ, AIFM1, KIF2A, PRKAR1A, ING1, BMP1, TKT, TP53, NDRG1, LCOR, HAS2, ESRRA, CCNG1, KCNH1, ROCK2, XPC, ALPL, PDGFRB, PTPRC, FGFR3, HELLS, LUC7L2, CBX3, KRT7, TAGLN, CEBPA, GSK3B, CUL4B, FOXO1, RAD52, IDH1, CSF1, XRCC3, NF1, WIF1, HMGA2, GDI2, RMI1, OSGEP, IL6, PLAAT3, RPS7, GDF10, BMP2, BLTP3A, ROCK1, HES1, XRCC5, E2F2, ERBB2, IGFBP4, ABCC1, EID1, VCP, PHLDA2, E2F4, TCHP, RPL21, DUX4, MYOG, NFKB1, CCND2, TINF2, EIF4E, CASP8, NOTCH2, SQSTM1, ID2, TWIST1, STK11, MAPK1, SATB2, XRN1, SERPINA3, BARD1, PLCB1, RAPH1, RPL35A, HSPA4, VTN, STAT3, VCAN, IL1RN, BRCA1, LGALS1, P2RX7, HMGB1, MLH1, SSX1, SOX5, MYOD1, KHDRBS3, CCN1, ANAPC1, LUM, BMP3, CD44, ITGAV, CDH1, MMP14, KLF8, TGFB2, RPS19, L2HGDH, PTHLH, SKP2, IGF1R, SOX18, BRCA2, KLF4, SPN, ROR2, ERCC2, CDC25A, DNMT1, CDH2, NFATC2, IGFBP3, CXCL12, NPNT, PMAIP1, MAPK3, FEN1, ABL1, CDK11B, TXN2, CASR, LPAR3, RB1, MME, RHOA, EWSR1, SMARCB1, RPS24, LIF, FSTL1, CD68, HSPG2, MRC2, UHRF1, DIPK1A, RAB22A, LMNA, ZSCAN26, FASLG, KDM5B, CTTN, NR1I2, FBN1, RPS16, OSM, ITGA2, IGFBP6, KEAP1, NUCLEOLIN, KISS1, TXNRD2, DCN, FOXM1, TNFRSF10A, JAG1, PIK3CG, ZNF395, MET, HGF, TRIAP1, CEBPB, GRM4, GNAS, IGF2R, TIMP1, NFKBIA, RECQL, KLRK1, MTAP, IGF2BP3, TGM2, BECN1, TMIGD3, PATZ1, TASOR2, NELL1, TOP2A, VEGFA, MGP, VIM, TNF, CDC20, SOX2, TIMP2, RPL15, SLC20A2, SLC19A1, MKI67, PDGFA, CD34, CAV1, CCND3, PIM1, RPL27, MEN1, SLPI, SPARC, CYP27B1, TUG1, DHFR, ATF2, CTBP1, TNFRSF10D, PLOD1, YAP1, CRYAB, RUNX2, ERCC5, TERT, ADAMTS6, NOB1, FBL, ERCC3, PCNA, NFE2L3, TNFSF10, IFNA1, WWTR1, SOST, CDKN1A, CREBBP, NAMPT, SIRT1, NKX3-2, WT1, ARID4A, MTDH, RPLP2, H3-3A, ENO2, BMI1, CCL5, GADD45A, SP1, RPL26, CCND1, PRKCG, TRIM37, GATA1, KRT20, TNFRSF11A, TSC2, IL1B, AR, BCL2L1, PTEN, NRP1, NF2, RPS8, RPS27, PLK1, ITGA3, KRT8, ITGB3, AKAP12, MAP2K4, RPN1, PDCD1, EMILIN1, FN1, SOX4, DYNC1LI2, TSR2, RPL11, SOX9, PECAM1, TSPAN31, AKT1, CDK1, PMP22, RGL2, ITGB1, PHEX, RPS20, E2F1, IDH2, JUN, NACA, TOP3A, RMI2, CDKN2C, CRAT, RAD51, IL11, STMN1, PTTG1, BHLHE41, MATN4, CTDSP2, WNT1, TMEM33, IMPDH2, MMP9, RPL5, BGLAP, DKC1, TRPV1, IL10, SP7, HSP90B1, EZH2, MUTYH, BCL6, SNAI1, PHLDB1, CYCS, WNT5A, EIF2AK2, MMP2, PTGS2, GDF2, RPL4, DRC9, CDK9, MCM10, RASSF1, HDAC4, VDR, ATRX, ABCG2, CCDC80, USP6, KITLG, RPS10, ECT2, IL6R, SLC2A1, RBBP7, PLXDC1, GLI2, SHH, ACKR3, CRYZL1, HRAS, MRE11, EZR, FGFR1, BIRC5, AURKA, PTCH1, VGLL3, RPS26, MAPK8, ERCC6, XIAP, ADCY10, SMAD1, ELK1, RPL7A, CTLA4, IFNB1, KNG1, RB1CC1, DDX11, FOSB, IGF1, ADM, MAP3K5, CDK14, MYB, JAK2, ZNRF3, COL18A1, IKBKB, LEP, PPARGC1A, CSF2, CALCA, MPP2, ERCC4, SPTLC3, MCL1, DLX5, PALB2, GLI1, HSPD1, CD2, TNFRSF10B, RBL1, GH1, MAPK14, RLN2, DLG2, SERPINF1, HMGN5, CD5, SND1, NOG, C1orf116, MMP1, MICA, PGR, BMP6, EGFR, MMP13, CCNB3, PENK, SHMT1, SMAD4, COPS3, COL3A1, RNF130, NME1, RAD51D, ADAMTS17, ERCC1, ATM, MIF, ITGA6, TRIM21, CASP3, WRAP53, XPA, FAS, PPARG, KRT5, TNC, CDK6, KIFC3, LOX, WWOX, DKK1, TFRC, MSH6, IFNG, NES, CDKN2B, TGFB1, ETV6, CTSB, ABCC3, LPAR1, MAP2K1, LSAMP, AGPAT2, IL2, IFT38, CCNE1, SST, SYP, MUS81, ALDOA, PTH1R, S100A6, CDKN2A, NR3C1, SNRNP25, METTL3, CSF3, SIX1, GSTT1, RARA, DDX5, ATAD2, MMP11, TRIM14, ESR1, CNR1, BDKRB1, IL1A, MCM7, KDR, FLII, CFLAR, PDGFB, E2F5, NOTCH1, CREB1, GSTP1, LRP5, EXT2, KCNMB4, HIF1A, RPL35, EXT1, MYCN, CASP7, USB1, ESR2, HSP90AA1, RPL31, EPAS1, TIMP3, MDM2, BRIP1, MUC1, ANXA5, BBS9, ADORA3, ZEB2, SMARCA4, SDC2, FRS2, H2AC18, EPO, BLM, PPM1D, PMS2, CDK2, APAF1, IGFBP5, DNA2, CDKN1C, DHX9, SMAD2, GNL3, PHB1, EDN1, CDH11, MTOR, IFI16, CD79A, COL2A1, TGFBR1, ABCB1, CHEK1, CDK4, CD99, OS9, KLF6, BIRC3, BMP4, FGFR2, ALPP, PRKAA1, KCNMA1, PRKDC, IGF2, CYP3A4, CD36, MAD2L1, RPS15A, PKM, HK2, MTG2, ZEB1, RPS29, CDS1, PLAUR, SERPINE1, GSTM3, MTA1, CCR5, TYMS, AURKB, TET2, BIRC7, FOS, DES, FASN, IDO1, CNMD, ZNF687, MYC, FLI1, COL1A1, RBIS, PRDM2, CCN3, PLAU, CCN2, S100A4, CASP1, CDKN1B, EP300, PROM1, PDPN, YY1, FGF1, CXCR4, FSCB, EBF2, MELTF, RECK, FAU, XPO1, EXO1, PIF1, ZNF133, GHR, PTH, HAVCR2, FAP, ACAN, BAMBI, CCNC, IL11RA, CCL2, CMTM8, ADA2, S100A16, MTHFR, PRIM1, FRZB, PARP1, CXCL8, EFNA4, PTK2, COPS5, H3-3B, APEX1, MDM4, KRAS, EPHA2, LDHA, FOLR1, HDAC1, TP73, PTGS1, TNFSF11, NRP2, SNAI2, MAPK7, TRAF6, CA8, DEK, RELA, FAM180A, RPA1, SRC, YBX1, FGF7, NKIRAS1, GSTM1, MTR, VEGFC, SIRT6, CHUK, PIK3CA, CD274, CYP19A1, CCNB1, RPS28, SMARCA2, CALD1, IBSP, CBX4, KIT, PSMD10, B2M, E2F3, CHEK2, XRCC6, IL3, RECQL5, FAM111B, NPM1, RAD51C, PRL, RPL18, MGMT, EGF, BCL2

Column: Supplementary_Data1.xlsx-Sheet1-Supplementary_Table_SI_341_targets_of_asiatic_acid
Caption: targets after de-duplication were obtained from the PharmMapper, Swiss Target Prediction and Uniprot databases (**Table SI**)  Supporting Data
Genes (338): ITGB1, CTSS, UMPS, GSTA3, PPP1CC, AKR1B1, ESR2, CTSG, GCK, NR1I3, ESR1, LTB4R, CLIC1, BACE1, CMA1, NR1I2, NR1H4, PTPN1, EPHX2, CPB1, RARB, DPP4, FNTA, SRD5A2, VDR, SHMT1, MMP8, CTNNA1, ELANE, PTPN11, SETD7, XIAP, KAT2B, PTPN6, RARA, FKBP1B, TGFBR1, ITK, EPHA2, SRC, FABP1, KIF11, CCNT1, ALDH2, PLAU, ARSA, TNNC1, ADAM17, BMP2, LCN2, HSD11B1, HINT1, TRAPPC3, MMP2, CYP2C9, FDPS, ACP1, PLA2G1B, REN, BLVRB, PGF, HPRT1, ITGAL, KDR, GSTM1, DPEP1, CTSF, AKR1C2, CFD, MIF, BCHE, SOD2, CHEK1, GM2A, CD209, PTPN2, HSP90AB1, FABP5, CES1, MMP9, F10, CLPP, PSAP, RORA, FNTB, CTSB, PIK3CG, MMP3, PPARD, PTGS2, HNF4G, PRKCQ, GBA1, PCTP, IGF1R, AMD1, AMY1C, PRKCH, ABL1, ARG1, F2, AKR1B10, HEXB, ADH1B, DUSP6, SRM, MAPK10, MAPK8, CYP51A1, NUDT9, HNMT, ZAP70, PPP5C, HSD17B11, CDA, DTYMK, BCAT2, PGR, NMNAT1, TPI1, NR1H2, PPARA, RNASE4, GSTP1, PTGDR2, ADK, PRKACA, REG1A, ACAT1, ALOX5, CSK, AKR1C1, GSR, SHBG, GPBAR1, ACP3, GP1BA, SIGMAR1, ESRRG, ARF4, SULT2B1, TGM3, CES2, MDM2, PDE4D, GART, PARP1, CASP3, FAAH, WAS, CYP19A1, RHOA, HSPA8, MME, FABP7, CASP1, KYAT1, PNP, LDHB, GC, PAH, FECH, ADORA3, SULT1E1, PPARG, PDE4B, PDPK1, ESRRA, STAT1, LYZ, IMPA1, PREP, HSD11B2, CTSK, DDX39B, OTC, PDE5A, GPI, NOS2, AR, ARG2, BST1, AMPD2, BIRC7, EGFR, YARS1, HSP90AA1, AKR1C3, CSNK1G2, IL6, CDK2, APOA2, ALB, SERPINA6, LCK, JAK3, IGF1, B3GAT1, PIM1, PTPRF, STS, CDC25A, GRB2, RXRA, HSD17B1, GLUL, MAPKAPK2, CASP7, F11, HK1, FABP4, PLA2G10, F7, ADH5, GSTM2, TYMS, ANXA5, HMOX1, SDS, CFB, PMS2, ADH1C, PTGS1, TGFB2, AURKA, GCDH, DCK, BHMT, G6PD, TERT, CDK6, CDC42, MAN1B1, CBR1, CA2, JAK2, CCNA2, MMP1, CRABP2, CDK5R1, NT5M, ABO, RXRB, TTPA, MET, SLC10A2, AMY1A, SLC10A1, PTK2, PIK3R1, SEC14L2, AKT2, ITGA4, EDNRB, CHIT1, EDNRA, MAPK14, PTGER4, MMP13, NR3C2, ERBB4, HMGCR, MTHFD1, RNASE3, PDK2, LTA4H, AGXT, PTGER2, FABP3, GSTA1, TOP2A, CYP17A1, PADI4, EIF4E, NQO2, ALOX5AP, THRA, UCK2, MAOB, RARG, NOS3, POLB, FHIT, AMY1B, S100A9, IL2, AGTR1, PDE3B, BCL2L1, FABP6, SULT2A1, SCD, SLC6A3, GLO1, NQO1, PCK1, MAP2K1, PYGL, ME2, TTR, CA1, PPIA, TREM1, MTAP, HCK, CDC25B, DHODH, FGFR1, DHFR, PTGES, PNMT, CDK7, ANG, HDAC8, GSK3B, FGFR2, MAPK1, CYP2C8, THRB, NR3C1, FKBP1A, TOP1, SERPINA1, CD81, RBP4, TEK, MMP12, KIT, AMY2A, RNASE2, SYK, PLA2G2A, SORD, EPHB4, NR1H3, INSR, ACADM, RORC
